Paper: PMC1145189
Gene lists read by software from the paper's tables and supplementary files (Rummagene). Names were converted to human gene symbols, whatever the organism studied; row order is not kept.

Column: gki639.nxml--Defective_gene
Caption: Cell lines used in this study are listed in **Table 1**  Chinese hamster ovary (CHO) cell linesXPBXPDXPFCSBERCC1XPGXRCC2XRCC3XRCC5
Genes (8): ERCC1 ERCC4 ERCC2 ERCC3 XRCC5 XRCC2 XRCC3 ERCC5
